Paper: PMC12139387
Source: Rummagene, which extracts columns of genes from supplementary tables. Genes are given as human symbols even where the study used another organism, and not in the table's order.

Column: 12885_2025_14409_MOESM3_ESM.xls-Sheet1-AnimalTFDB4_Homo_sapiens
Genes (128): RORB HOXC11 EGR2 IRX6 PEG3 ZNF695 ASCL2 SALL1 ETV4 HOPX INSM1 ZIC2 SOX14 FOXE1 NKX6-3 HNF4G TBX5 AR EGR1 RXRG IRX3 ATOH8 PAX1 ESRRG OLIG2 MYBL2 KLF15 ESRRB CUX2 SIM1 LIN28B ZBED2 TFCP2L1 HOXC12 ZNF385B PAX2 NEUROG3 PAX4 HOXD9 NKX2-5 TLX1 RCOR2 HMGA2 HMGA1 ID4 DMRT2 FOXD1 HMX3 CREB3L1 ARID3A TFAP2B RHOXF2 EMX2 ZFPM1 HOXD8 TFAP2C SIX3 E2F7 GATA2 SALL3 PKNOX2 ZNF471 FOXQ1 POU3F3 TBX4 POU3F4 ZNF716 TEF ZBTB16 EN2 TBX15 POU6F2 PGR HLF FOXI2 PDX1 FEZF1 E2F1 NFE2L3 HOXC13 OLIG1 NKX2-1 GATA3 DMBX1 ALX4 SP5 E2F8 RBPJL HOXD10 PAX8 SALL4 ATF3 TCF23 GATA4 FOXM1 ONECUT3 TBX22 ASCL1 POU4F1 NKX3-1 TUB ZNF750 DMRTB1 NR5A1 HOXD3 ZIC5 MYF6 LTF NR1H4 NKX2-2 SOHLH1 FOSB ANKRD30A AFF3 WT1 ESR1 ONECUT2 DMRTA1 OTX1 CTCFL MYOG ELF5 SOX10 TP63 MNX1 FOXI1 ZNF667 IRX1

Column: 12885_2025_14409_MOESM3_ESM.xls-Sheet1-GC-specific_TFs
Genes (14): SALL4 TBX5 ARID3A ETV4 FEZF1 CTCFL ZIC2 EGR1 KLF15 FOXM1 ZBTB16 HLF EGR2 WT1
